Paper: PMC7275321
Gene lists read by software from the paper's tables and supplementary files (Rummagene). Names were converted to human gene symbols, whatever the organism studied; row order is not kept.

Column: 12964_2020_Article_566.nxml--Oligonucleotide_sequences
Caption: a reaction mix containing 5 mM MgCl2 (ABI Applied Biosystems, Foster City, CA, USA), **1**  Oligonucleotide sequences used for qPCRCD44reverseCDH2FN1G6PDHITGA5ITGB1LAMR1MACC1
Genes (8): H6PD, RPSA, ITGB1, CDH2, CD44, ITGA5, MACC1, FN1
